Paper: PMC11936931
Source: Rummagene, which extracts columns of genes from supplementary tables. Genes are given as human symbols even where the study used another organism, and not in the table's order.

Column: Table1.xlsx-R_value_M-sample; Table1.xlsx-P_value_M-sample
Genes (7): ARG1 HLA-DRA HMGB1 P2RY12 S100B TNF TREM2

Column: Table1.xlsx-R_value_A-sample; Table1.xlsx-P_value_A-sample
Genes (6): AGER GFAP GJA1 HMGB1 S100B TNF
